Paper: PMC10929148
Source: Rummagene, which extracts columns of genes from supplementary tables. Genes are given as human symbols even where the study used another organism, and not in the table's order.

Column: 40001_2024_Article_1745.nxml-Table_5-Gene
Genes (7): CASP1, HMGB3, MTA2, ROCK1, SOX4, SPATS2, XIAP
